Paper: PMC6305962
Gene lists read by software from the paper's tables and supplementary files (Rummagene). Names were converted to human gene symbols, whatever the organism studied; row order is not kept.

Column: fgene-09-00607.nxml--Genes_mapping_top_SNPs
Caption: 7. Of these regions, candidate selection regions on BTA 6, 7, 14, 18 and **2**  Description of the candidate selective sweep regions detected using iHS and pcadapt analyses in Tanzanian crossbred cattlePPM1K, HERC5, HERC6, ABCG2NCAPG, LCORLrRNAKITCTNNA1RGS20, TCEA1, LYPLA1, MRPL15, POLR2KXKR4TOXFBXO31, C18H16orf95DUSP1, ERGIC1PARP8NSG2DNMBP
Genes (7): KIT NSG2 CTNNA1 PARP8 XKR4 DNMBP TOX
